Paper: PMC12645005
Gene lists read by software from the paper's tables and supplementary files (Rummagene). Names were converted to human gene symbols, whatever the organism studied; row order is not kept.

Column: 41467_2025_65300_MOESM1_ESM.pdf-1-Antibodies
Genes (17): VDAC3, COX6B2, TOMM20, PMPCB, COX7C, COX4I1, GK2, GAPDH, PDHA2, COX5A, NDUFV1, NDUFB7, SPATA19, NDUFS4, SUCLG1, SDHB, PDHX

Column: 41467_2025_65300_MOESM6_ESM.xlsx-Sheet1-Unnamed_2
Genes (242): NDUFV3, VDAC3, ACOT13, LONP1, FKBP10, MTG1, SLC25A31, GLYCTK, RHOT1, ARMCX1, NAXD, NOCT, DECR1, NDUFA5, HARS2, L2HGDH, DHX30, SECISBP2, RMDN2, TUFM, SLC25A29, GFM2, MRPS25, SLC25A15, DLST, SDHC, NFS1, NSUN4, ALOX12, CCDC136, SPATA19, DTYMK, HSCB, AKAP8, DHRS1, PDHA2, PICK1, MTPAP, ETFBKMT, GRPEL2, UACA, PDHX, ALKBH7, COX17, GOT2, DCAF5, MTHFD2L, MECR, LDHA, MRPS18A, PNPLA7, SDHA, FLCN, STAR, DARS2, VWA8, GPT2, ACBD3, UCHL1, FLAD1, SPATA20, NDUFA8, POLD3, ACOX1, SPARC, NRDC, OCIAD1, HERC2, MMADHC, CHCHD1, NDFIP2, PPP2R1A, SDSL, CHCHD10, BAK1, HSPA9, SLC25A22, MRPL37, IVD, NLN, TIMM8B, EFHD1, MARCHF8, SUCLG1, CHPT1, HSD17B4, TGM2, SPATA18, HCCS, SLC25A3, PEX11B, SUOX, TARS2, GBF1, LDHD, FASTKD2, GRHPR, BCKDK, TXN, NDUFA10, CPT1B, OXSM, HSPA4, AGPAT5, FTMT, MRPS6, ACO1, IARS2, PHYH, QRSL1, POLG, ALAS1, VHL, MRPL44, SPNS1, DYNLL1, AKAP1, MPG, MRPL9, SIRT4, PITRM1, ACSS1, MIGA1, SLC25A34, DYNLL2, KCTD14, SLC25A45, KIF1B, MRPS18B, KANK2, CLU, PKM, TDRKH, ACAD8, REXO2, ACADS, ATP23, DAP3, CLIC1, BECN1, DDX28, HSPA5, HTT, GK2, ARMCX3, ACACA, DUT, ECHS1, HSD17B8, MIEF1, CLTC, SDHB, AIP, TDRD7, ACSM5, RARS2, AGK, FSIP2, FAHD2A, ME2, XPNPEP3, GLRX, MRPL3, COA7, DIAPH2, LDHAL6B, ADCK5, ATIC, DNAJC11, CRYZ, HTATIP2, COMT, MRPL16, PCCA, ALDH1L1, MFN2, LIG3, LIPT2, ACSL6, ALDH2, MDH2, VRK2, GRPEL1, ALDH9A1, MRPL53, MICOS10, MPC2, ABCF2, ACAA2, SYNE2, ACSL1, OGDHL, GMPPB, SMPX, MRPL19, D2HGDH, NDUFAF8, FASN, PSEN2, GSR, OGDH, NVL, CPOX, IDH3A, COX6B2, AASS, ACSF2, TNFRSF1A, COX19, MPST, CHCHD6, SCP2, LIG1, HMGCS2, GRSF1, ACO2, PPOX, QTRT1, SUCLG2, IQCE, GPD2, SLC25A25, MTERF2, HADH, ABAT, TIMM9, HSD3B1, MRPS7, DHX57, DLAT, PSAP, PMPCB, TRUB2, MAP1B, CHCHD5, GNPAT, CPT1A, VDAC2, ETHE1, CIAPIN1, PRDX5, ALDH7A1

Column: 41467_2025_65300_MOESM7_ESM.xlsx-IP_136-Unnamed_10
Genes (133): FTH1, BAG5, APOO, PLPBP, SSBP1, DDAH2, UACA, ATP6V1E1, BCKDHA, PDHA2, PRXL2A, DLAT, RMDN3, MRPL17, SAMM50, NRDC, MRPL41, PSAP, MRPL45, CLU, SPATA20, CFAP45, PMPCA, STOM, PDHB, MRPL1, ACAD9, SCP2, DLD, AP2M1, FSIP2, SOD2, LGALS3, TFAM, GADD45GIP1, TMEM205, MRPL32, SPATA19, OGDHL, ALDH3A2, FKBP8, CLTC, CPT1B, RAB11FIP5, HERC2, ATP6V1A, HTATIP2, GSTK1, MTCH2, MOAP1, PLA2G6, TDRD7, ACOX3, BCKDHB, MTIF2, NUDT19, MDH1, CCDC136, SLC27A3, ABCD3, HINT1, CHCHD6, CHCHD3, CDK7, NDUFA13, PGR, ATP5PD, EHHADH, DECR1, NDUFA7, LPIN1, NSUN4, STX17, SPATA18, SYNE2, PPP2CA, COX6C, ACAA2, MRPL58, MARS2, SEPTIN4, DBT, SOD1, BCAT2, HSPA4, SLC25A21, IVD, PYCR2, CISD1, AFF4, MECP2, CAT, SACS, ACAD11, VDAC2, MRPL12, YWHAQ, ANXA1, MRPL28, APOOL, VWA8, TGM2, IMMT, SMPX, GK2, NDUFA2, VDAC3, ABHD10, DLST, RMDN2, MYO1C, GUK1, GPD1, HSD17B4, PRDX4, ETFBKMT, HK1, EFHD1, CAPRIN2, MICOS13, KANK2, MYH14, MYH10, MRPS30, ACAT1, LMNA, MRPL50, DIABLO, PACRG, MRPS18A, MTX2, PDHX, UQCRB
